Paper: PMC5681673 (part 2 of 2)
Source: Rummagene, which extracts columns of genes from supplementary tables. Genes are given as human symbols even where the study used another organism, and not in the table's order.

Column: 41598_2017_15194_MOESM2_ESM.xls-GlyGly_K_sites-Gene_names
Caption: UV-irradiated (16 J/m2), heavy (K6R10) labelled U2OS cells using an anti-Lys-ϵ-Gly-Gly antibody (Supplemental Fig. **S1**)  Supplemental Table S1
Genes (2001): SLC20A2, SF3B1, USP24, STX8, SYNPO, TFRC, DYNC1H1, FZD2, CLCN6, HNRNPC, RPL35, NUCLEOLIN, TMEM167B, TMED9, DHPS, EPN1, PDE8A, UBE2L3, ANAPC5, ERC1, INTS9, FBXO42, CDC42EP4, MATR3, SLC5A3, RABAC1, GNAI2, LGALS1, MOCS2, IMPDH2, SLC12A7, SLC35B2, CDC37, CUEDC1, RSF1, TIPRL, ANKRD7, NCAPG2, NONO, HBS1L, DCUN1D1, SV2A, UCHL5, OR10R2, EZR, GSTP1, TPM1, AHNAK, AP2M1, BAIAP2L1, AARS1, BUD31, PHB1, SRI, PLAA, ARL8A, MACO1, CLTA, SND1, TMUB1, LYN, FERRY3, ELOC, RACGAP1, SSU72, PPID, ADCY6, GNA13, STX4, SHLD2, ANP32A, HNRNPD, TMEM115, KPNA2, UNG, PCNA, TRIM47, MYRF, CHTOP, UBXN7, NDFIP1, GSDME, HSD17B11, MACROH2A2, ASH2L, RNF26, SLC6A8, RUVBL1, USP22, EBNA1BP2, TRIM28, APEX1, PSMB3, PPP4C, CA12, SLC39A3, RANBP2, SNX8, SMCHD1, TOPBP1, C18orf32, SREBF1, SLC38A2, MPP7, WDR6, LDHA, SRP9, EDF1, GFPT1, NUP205, CTXN1, GNA11, FKBP5, SLCO4A1, LDLR, LIN7A, CNNM4, MAD2L2, KMT5A, H2BC13, BAG2, USP7, RPS25, IMMT, RTF2, TCIRG1, RAB5C, PEG10, CHP1, SNRPD2, HNRNPU, AAAS, EMG1, VAPA, SGMS2, SLC26A11, ADGRG1, USP14, LTA4H, MFN1, UPF1, RPL4, CCDC14, GK5, NUMA1, TRA2B, SYPL2, TMEM151A, ANKFY1, MYH10, HTRA2, PSMG2, BIRC6, CAAP1, SF1, ASNS, ABCD3, SEPTIN6, BTBD1, REEP4, MCAM, BTN2A1, SUV39H2, TARS1, ABCC5, LRRC3, COPG1, WDR36, TCF25, MTHFD1, PRPH, ARHGAP1, PSEN1, CDV3, SNAPC1, RPA1, EEF1B2, TMEM237, ZDHHC13, APLP2, DDX1, MCM6, LARS1, HMGB1, CDIPT, MCM3AP, PKP4, TOM1L2, CSTF2, CASD1, SNU13, SRRM2, PTPRJ, MYO1C, MSN, CYB561, STX6, FZD4, H2AX, CCT2, MACROH2A1, TXLNA, NMI, LMNB2, POLR2L, BCCIP, TMX1, PRPF38A, RAB39B, PSMC5, CARD10, SIRPA, SPTLC1, TMEM45A, NIP7, TMEM184B, FUNDC2, TMX2, FBXO38, OSMR, XPR1, MYOF, PSMB4, TDP2, CEMIP2, AIMP1, MIOS, SLC7A1, AAMP, FBXO3, SNRPC, ATP7A, HLA-A, KRAS, FAM241A, HERC2, KIF2C, PTPN23, NRSN2, GPX8, ATP11C, SLC43A3, AUP1, STAM2, TM7SF3, VIM, AZIN1, ERBB2, VPS16, PELO, XIRP2, SPEF2, MIF, RPS27, MRPL20, SPG21, MYCBP2, PRMT2IP, CDKAL1, RNF149, TPRKB, RFWD3, UHRF1, CUEDC2, NARF, JPT1, MME, RTRAF, BCAP31, SNRPE, GRHPR, TXNDC17, EGFR, RPS4X, DNAJB6, RCCD1, C3orf38, CCT6A, GDI2, HMGA1, SLC7A3, SEC31A, PPP2CB, NUP50, ANP32E, DLST, NCAPG, ZNF445, PKM, GBP6, ADGRL2, H2BC5, ODAD3, PSMB2, ORAI2, ACSL3, TDRD1, SHARPIN, DUSP14, POLRMT, PAICS, LMNB1, DDB2, FNBP1, SLC6A9, SPECC1, ELAVL2, EIF3G, CADM3, RPS15, RP2, LYPLA1, ZNF879, SLC12A6, CYP4B1, PSMA6, PLEKHA1, ZWINT, SP140L, LRRN1, CHIC1, AASDHPPT, BLVRB, RALY, PLK1, COMMD4, RMC1, WLS, MCL1, MRC2, PSMC2, DNAJC7, KHNYN, SAR1A, UBA3, TCEAL9, DRC2, MPP2, TENM2, TP53, RPL27, TSPYL1, DHX9, PEBP1, HSPH1, LDHB, SLC39A14, CCT3, PPM1B, STT3B, H1-1, GINM1, AP1AR, TBC1D24, ASXL1, RPLP1, GAR1, SH3BGRL3, ITSN2, PLCD3, CYB5R3, STIP1, CSNK1A1, FZD6, ANO6, RNF185, CYRIB, GIGYF2, DESI1, PARP9, ALDH3B1, POLR2B, OLR1, PSMA1, CACYBP, TRIM25, TRAPPC6B, VASN, RPL10A, SMARCD1, BAIAP2, ODAD2, TTLL9, PTMA, RAN, UBE2Z, USP28, MYO6, ABCB1, RPL15, RNF31, TMEM248, CHD4, SYNE2, XPO7, SNAP29, CCT4, ARCN1, PDCD5, ITGA9, HECTD1, EIF3B, ZKSCAN1, FLNA, PPIA, NTPCR, N4BP2, ADAMTS13, RBCK1, GGCT, GNB2, EPN2, TDRD7, LRP6, ABRAXAS2, CFAP36, YWHAH, SAXO6, RNMT, ATAD1, SCRIB, CELF1, PHGDH, ACVR1, STEAP3, MFAP1, INTS11, SEPTIN11, RPL13A, SAFB2, TBC1D15, SEMA3B, SCARF2, AMBRA1, SLC38A9, NARS1, HSPA1A, EEF2, GJA1, UCK2, ATP6V1A, AMIGO2, TMEM106B, SRSF7, POLI, PTGES3, ILF2, RPL28, HM13, TMCO1, GLIPR2, PRDX6, S100A10, APEH, RHOA, MARCKSL1, TGFBR1, CDIP1, FASN, CLCC1, PARP1, RPS18, HGSNAT, USP51, SRP72, SEMA4C, ANKRD46, FZR1, GPI, SPECC1L, ULK4, HMGB2, PNMA2, TMEM59, NRP1, MAGEA1, USP9X, ATP6V1B2, ZC3H14, TUBA1C, GNAS, NAA15, YBX1, HNRNPAB, UBE2V2, TUBB6, DAGLB, MON1B, LAPTM4A, SH3BP5, RDH11, SNRNP70, TMEM9, PDGFRB, DFFA, XRCC5, PSMG1, GOLGB1, USP38, DMD, MTCL2, DRICH1, RTL8A, GANC, NUDC, SLC43A2, RAB23, CSTF2T, YWHAB, LIMA1, CYP4F11, TCAF1, IL32, ELP2, CHMP4B, EPB41L3, TRIM14, CAD, CTNNB1, YWHAG, IREB2, SLC7A2, ARL2, C1orf21, GNB1, PLD2, SLC16A7, ASPNAT, PSMD10, COG2, TMEM51, SLC7A11, CADM4, NDUFC2, CHIC2, NAPEPLD, RHOB, USP6NL, CAPZA1, SAP18, FLOT1, CLCN5, AP1M1, STX3, STX2, CCT7, ACTR3, CDK6, LAMTOR1, STEAP2, OTULIN, RPS3, SGTA, SLC15A4, APOL6, FBXO32, TRIM44, PARP10, RPL9, GTF2A2, ATP2B4, FRMD8, CINP, UBQLN1, MORC3, EPS15L1, EMC7, RPLP0, KPNB1, SLC2A12, RAB11A, SLC39A6, RPS7, NOTCH1, TRMT112, ETHE1, NOTCH2, GNAI3, MINDY1, ARVCF, LMAN1, MTMR8, PIEZO1, HNRNPF, ITGA3, DNAJC28, GABARAP, FLOT2, DERA, WDR12, FDPS, GPS1, PSMD5, OGT, EFNB3, SUMO1, ATP2C1, LRBA, CPNE3, BUB1B, H4C1, C2CD5, TOLLIP, FAF1, GSTK1, RAB11FIP5, GABRA5, ALOXE3, STARD4, POMP, RAB7A, PSMC1, ARL8B, AJUBA, LTBR, NECTIN1, PGD, SLC3A2, SDCBP, RPS20, RAB2A, SMIM14, ARF6, SMN1, NAA50, ARIH2, NUB1, ATP1A1, VDAC1, CUL1, PITPNB, ACTN1, SLC6A12, PRKAR1A, HGS, SPATA17, DDIT4, TTYH3, RNF216, BIRC2, FADS2, GPR107, ASPM, TTC21A, GLI4, MTX1, EPHB2, RUVBL2, LSS, INTS7, TRA2A, CEBPB, VTI1A, FAM91A1, H2BC14, JOSD1, RHOC, EID1, RAD1, ORC1, KCNK1, DDAH2, EPHA2, SLC7A5, VDAC3, LARP1, FARSA, FAM186A, CAPN15, TMBIM6, SSB, NSFL1C, PRPSAP1, RBM12, CTNNA1, PGAM5, ABCE1, FAM234A, ANKRD12, RPL19, RBX1, TRAPPC4, ATIC, RCC2, MYC, C5orf15, CYB5A, SCAF1, FMNL3, KIAA0040, CLIC4, PODXL, SCAMP4, OCRL, RPLP2, APEX2, MCM3, PSMA2, CAPN5, CAPZB, PSMC3, YARS1, SMG8, CARHSP1, NAP1L5, EEF1G, TPT1, VPS18, DSG2, SFT2D3, MCF2L, VPS26B, TMEM165, HINT1, ARPC5, LSMEM1, STAM, UBLCP1, LBR, RPS11, SARAF, PKD1L3, PCID2, DYNC1I2, ZFAND2B, CHRNA5, PSAT1, NUP43, RPS10, ATP6V0D1, CHMP2B, GOSR1, BMPR1B, NLGN2, EVA1A, ACBD3, SLC30A1, PDE12, USP13, SMARCC1, RPL37, DDX20, STMN2, AP2B1, HIP1R, VAT1, PCM1, PSMB7, LAMA2, GRB2, ZFAND5, MINDY2, PAAF1, ZUP1, SMC3, CCDC191, SPTBN1, S100A11, RAC1, EMD, UBR3, PEX19, IGSF3, VTI1B, PRKCI, CD99L2, NUDT16L1, NPR2, HTATIP2, TRAPPC10, KANSL3, XRCC6, OSBPL3, ITM2B, AKR1A1, ODF2, CFAP44, COPS5, UBA1, DCTN4, LRP4, PSMD4, ATP6V0A2, DHX32, UTRN, UBIAD1, TM9SF3, USP3, SUPT16H, CHD2, CCDC8, CAV1, CCDC50, RBMX, SPRED2, ADGRL1, RPL6, WASHC5, ATP11A, LAT2, SLC44A1, UBE2G2, COPS4, STX1B, KLHL24, DDI2, APOL2, RNF220, NR1D1, MAN2A2, DNAJC1, TAB1, HIVEP1, PIH1D2, TSPYL4, SGPL1, PICALM, IGF2BP2, OCLN, VPS41, FLVCR1, HAUS3, PGK1, GTF2I, ITGB1, RAB34, NUF2, MED7, EIF1AD, CCDC85C, FER1L6, SLX4, SLC29A2, CLUH, JAK1, PPP2R2A, PFN1, RAB13, CFAP20, UBE2T, KARS1, TOP1, UBXN1, PAK2, TRAF3, PREB, CUL4A, ZZEF1, TSG101, THRAP3, USP36, XPC, FGFR4, LASP1, KRT18, PSMA3, PTMS, CERK, DST, CHORDC1, IQGAP1, TOMM20, MFSD1, PSMD12, SLC4A7, CLTC, GKAP1, CTCF, CALR, CELSR2, UBFD1, STXBP3, PDCD4, RECQL, ARIH1, CNTRL, ZNF280C, SLC2A3, RACK1, USP16, L3MBTL3, MAP4K4, TIMM8B, BTF3, EIF2S1, ARFGAP1, DCAF4, BUD23, RHOT1, DIXDC1, COPS3, TMEM209, TXNRD1, ELAVL1, MYO1B, CBX1, DNAH11, XAGE1A, CSRP1, CD44, S100A2, SCAMP3, CERS2, ADCY3, SUV39H1, UBL7, L1CAM, IKBKG, SMYD4, HIP1, VAPB, PPP1CA, HSPB1, H1-2, PPIB, GEMIN5, RCVRN, BCAM, INSR, RPL3, NPM1, ANKRD13A, GNB4, GEMIN6, COPE, CD46, ATG9A, DDX39B, CLPTM1, UBASH3B, PNP, DRD1, APRT, NAA10, CHMP5, DKC1, PLXNA1, DICER1, RAB3GAP2, FXR1, PRPF6, ALCAM, CCT5, SYTL5, CNP, TSPYL5, LDLRAP1, RNF5, RPL22, SUMO3, NISCH, POTEE, RPL5, SF3A3, EIF3E, POLD1, CALCOCO2, CSNK1A1L, USP42, LEO1, CPNE8, CLIC1, ARL6IP1, PLEC, FAF2, KIRREL1, PCBP1, SLC6A6, MED16, AXL, PABPC1, TMEM59L, KIF11, RAB5IF, TECR, CDH2, CDKN1A, MYO1E, SOCS3, BORCS5, PDGFRA, BMPR1A, SMAD2, TOMM34, OSTM1, HIF1AN, ZW10, VAMP7, SFT2D2, ASCC3, GOLGA7, RPS16, BET1, PKP2, EIF3I, GRSF1, RPL27A, DAG1, STARD3NL, SCFD2, POLE3, NUP188, RPS5, SLC2A1, CD40, GTF3C2, ANAPC7, PI4K2A, PTGES2, CDK1, SLC38A1, NASP, PPM1G, VARS1, SLC22A5, CYP51A1, CRY2, SCCPDH, FRAS1, CSE1L, CDC42, OSBP, PSMD13, KIDINS220, FLII, ZNF771, PLXND1, ACTBL2, ILF3, VAMP8, DRC11L, HSPA6, ZNHIT6, WIZ, FHL3, SFN, SYNGR2, KCNK5, SEC22B, ZFR, ELP3, NEDD4L, PTGIS, NPDC1, SLC5A6, TOM1, CFL1, INTS12, HIVEP2, NAE1, PRKDC, PFDN2, DCAF5, DLG3, GPNMB, RNF20, NUP93, KCTD9, UBE2O, SEMA4B, WWP2, UBE2S, EPRS1, TCP1, RERE, BSG, GNA12, DUT, GLOD4, SNRPD3, TRAF2, EIF3D, IL18, AKAP12, DNAJA2, FBXO21, NDRG3, POLR2F, VPS35, MINDY3, SC5D, AHCY, ATP8A1, PCBP2, FBXL6, AFF4, LGALS8, SLC4A2, WDR41, SLC39A7, RRM1, CSDE1, ATP8A2, TPI1, SLC35F2, PWP1, PLEKHM3, CNNM3, FAM43B, C16orf46, PPP4R2, STX12, RHBDF2, PSMC6, TP53BP2, PSMD14, PFDN1, PEX5, EPCAM, SUMO2, NPC1, RPL24, ALDH3B2, SUSD5, RAB8A, PLCB2, SQLE, RPL18A, KHSRP, SET, S100A13, RPS14, NUP153, RPS21, EPB41L2, AKR1B1, SNRPG, JAM2, RBBP4, ENO1, CPSF3, SMAGP, LARGE2, MGRN1, YBX3, FAU, UBAC1, TRIP12, CDKN3, RPA3, IPO7, FADS1, MCM7, LAMA1, RPL11, ADCY7, TUBB2B, ACLY, ZFP36L1, CAPN1, PIGU, MYH9, AGO2, SOAT1, SKP1, PLXNB2, GPR176, FARP2, CPSF6, SFPQ, CBX3, FHL2, SLC16A12, SLC12A2, SDC1, SLC9A1, ATF1, EMB, NUDT5, MORF4L1, ABI2, GART, CXADR, KLHL9, HSD17B10, DUSP3, EIF4G1, MAP4, SH3GLB1, NHERF2, HDAC2, RPS8, RPL7, SAE1, PDIK1L, ACKR3, SCP2, PITPNA, ABRAXAS1, HUWE1, HDGFL3, GLO1, RANBP1, RBBP7, DENND4A, MET, UNC45A, MYSM1, LLGL1, SF3B2, ITM2A, CDC45, ACBD5, CLCN2, FABP5, ADAM19, ISG15, DAZAP2, RHOQ, MTAP, PYGL, CADM1, CPD, SPRTN, GCC2, ZNRD2, UGT1A6, MAFK, TP53INP2, PIK3C2B, ATAD5, PLRG1, PLSCR1, RPL10, SLC35F5, STK25, NDUFB6, TUB, CCND2, USP15, HNRNPR, GGA3, ADAM9, UBE2N, MOV10, DDB1, DPM1, RAD21, LSR, IGF2R, UBR1, YAP1, TPD52L2, USP33, NINJ1, MAGEA4, YWHAZ, PTK7, LPP, RPL23, RNF168, EIF3L, TGFBR2, RPL17, YES1, BAG6, ALYREF, GNAI1, RPS9, ATP6V1H, PPP3CA, YKT6, ZFYVE16, LMBRD2, RARS1, SKIC8, PPFIBP1, ACTL6A, TMEM132A, SERBP1, NSDHL, PTOV1, MIS18A, MAGEA12, RTCB, PABPC4, CNN3, DDX59, NIN, HDAC1, UBR4, ASXL2, FANCI, CAVIN2, CMIP, NUDT21, DHCR24, HSPA8, DNAJB5, TYRO3, PSMD1, COMMD3, CLINT1, SSRP1, RPL7A, PSMA5, SLC46A1, SH3PXD2A, FLNC, TNPO3, HNRNPA1, MED4, IK, PTPRG, RBMXL1, CSNK2B, BMPR2, VPS45, RPS13, RIMS1, GPRC5A, TXNL1, TSPAN10, BTBD10, CMTR1, TNFAIP3, SLC45A4, OTUD7B, DDX47, CD320, USP5, RPL8, RPS27A, PSMB5, SLC29A1, ADCY9, CUL3, SLC26A2, MAT2B, EIF2B2, MTERF2, GNG5, HNRNPDL, TOP2B, OTUD6B, TAGLN2, PSMD7, TAPBP, TCERG1, FKBP4, SRSF1, UBR5, YOD1, USP48, SLC39A10, S1PR3, HSPD1, PMEPA1, PAPSS1, MPZL1, DYNC1LI1, ITGA2, CKS1B, DIP2B, VPS39, FKBP1A, CLCN7, UBQLN2, NEDD4, MAP2K3, MAT2A, NAA25, LAYN, NUP160, UQCRQ, VCAM1, CCT8, PSMG3, DTX3L, NUP35, TBC1D31, TUBB4B, AFG3L2, GPRASP3, TMEM185B, THOC5, SIVA1, TMPO, DCP1B, CDK5RAP3, PIP5K1A, SMURF1, PRKAG1, MCM2, SLC35A2, ERBIN, ITGAV, EEF1D, RABEP2, RAB11FIP1, SLC25A5, MAGED1, HRH1, KMT2D, MMGT1, EPB41L1, VDAC2, SLC16A1, DDOST, RELL1, NUP98, MRPL53, APPBP2, FAM111A, TSR3, ETNK1, USP19, EML3, STAMBP, ITCH, GFUS, PFKP, SUPT4H1, SRSF9, PFKFB2, ANXA1, SSR4, BRCC3, NPLOC4, RREB1, CGN, TMEM67, LRR1, ATP2B1, SPOP, VPS26A, PLCB3, BRAT1, DCBLD1, SLC1A5, WWP1, BICD2, TRMT1L, PSMA7, MIS18BP1, POTEF, SNAP23, MICU1, ADAM15, RAB1A, TAP2, CSTB, UBE2R2, TSN, OBSL1, MCM4, PPA1, TMEM87A, POMK, TXNIP, AFG2A, SNRPA1, RAB35, PIP, HNRNPK, SLC26A6, NADK2, ATP9B, RPL18, BCL2L1, LRP1, YWHAQ, SLC40A1, NSD3, ZFAND6, TRIM32, ATP10D, KDM1A, MBOAT7, EPHB4, NUDCD3, RPN1, JAG1, RAB32, RHOG, RPS26, ANXA6, PRMT1, TFB1M, HNRNPA2B1, RPL29, RNF19A, EFCAB12, UXT, PTBP1, CUL5, SUZ12, RPL30, H2BC15, TOPORS, PSMD3, SGO1, SLC9A7, TMEM9B, DNAJC13, RBBP6, UBAP2L, F2R, SPTAN1, CDC50A, KIF23, MYCBP, CLMN, G6PD, RXRB, SLC12A4, SOD1, CPXCR1, NOTCH3, HSP90AB1, CHAF1A, MTCH2, GDAP2, CD276, NUTF2, ZNF768, PRKACA, TANK, TUBA4A, POLR1A, PSMD2, CENPB, PLD1, UBA6, PTPRF, ARL15, SMARCC2, SNX11, FANCD2, BET1L, NGLY1, RCBTB1, ARL6IP5, RRM2, ALDH9A1, RER1, DNAJB12, DDX5, EIF4A1, RFC3, GIPC1, ANXA5, RPF2, RHOBTB3, PACSIN3, NRAS, RPL35A, PIK3C2A, USP25, RAB14, ING4, SGCE, CRIM1, COPS7B, MPZ, TNKS, RB1, KIF20A, MNMIP1, C19orf47, ATOX1, PCLAF, CDO1, SLC6A11, RPS19, TNXB, BANF1, RAB18, DOCK11, TCEAL2, CDC20, COG1, CUX1, PKN2, RAD23B, ABCC2, ANKRD33B, PTTG1IP, EIF4EBP1, ARHGEF40, LSM14B, KCTD5, SLC23A2, ACSL4, CUL2, FN3KRP, NSD2, UBE2V1, UBE4B, USP11, UBAP1, ACTR2, GDPD1, PDZD9, SEC14L1, NDFIP2, LMNA, ADAM10, SYNE1, SAMD9L, HLA-C, SLC19A1, MYO1D, JAM3, SLFN5, DYNLL1, TNFAIP1, CASP4, UTP6, NCKAP1, TUFM, USP34, HDGF, GALNT12, MED10, CLDN12, ATP11B, PCNP, HNRNPA1L2, GPATCH8, PML, KPNA6, HMGN2, HEG1, MIB1, SDC2, GTF2B, LRRC59, ANTXR2, SEH1L, OLA1, SLC6A17, DRG1, ABCC4, PLS3, UTP4, PRPF8, TXN, ADIPOR1, GAPDH, SEPTIN7, TMEM106C, WBP11, ABHD2, HNRNPM, WRNIP1, UBR2, WBP1L, TCEAL4, CAVIN1, GEMIN8, PUF60, ATXN7L2, ATR, PPP1CB, YWHAE, TASP1, ZMYM3, CACFD1, DNAJA1, PCNX3, TK1, SAMHD1, BRAP, ERH, FRYL, RNF114, EIF3K, DIAPH1, APP, NHERF1, OTUD5, RPL12, SLC1A3, NDN, RBIS, CEP85, ZNF512, KHDRBS1, GGA1, VPS13A, YIPF3, TUBB4A, CRABP2, MRPL46, MTPN, MERTK, FZD7, DCAF8, FOCAD, PLPP3, ERBB3, PRDX1, NUP155, ALDOA, SLC43A1, CCDC71L, LANCL1, SCAF8, PRAMEF2, NDC80, HSD17B4, TALDO1, PEG3, FZD1, TLE5, ADRM1, PPP2R1A, HSPA4L, SPMIP4, PLEKHA5, CSPG4, PPP4R3A, VANGL2, SOX9, MSMO1, NIBAN2, RAB1B, ERGIC3, H1-0, DCAF7, H1-4, CEP55, SMC2, ANTXR1, ABCC1, EIF3A, RHPN1, CCDC6, TSR1, HNRNPH3, DNAJB2, ZDHHC3, TMEM214, MAGEB2, RFTN1, RCL1, STRA6, RPS3A, BUB1, FH, EPS8, SYNC, HMGCR, SMC1A, CTDSPL, RNF167, RIOK3, PARP14, S100A6, ACSL1, PASD1, EPS15, BCOR, EPB41L5, RSPRY1, LIN7C, CDYL, RAI14, SCAMP1, GMPS, UBE2E1, ATXN3, CCDC47, CBX6, BNIP2, TPR, KCTD20, NUFIP2, SF3B6, TPM3, MAGEA6, COPB1, PEX3, NIFK, ELFN2, GGA2, SMPD4, TNNC1, SLC6A15, SQSTM1, PLIN3, AIMP2, TOMM7, KCNN4, XPO1, LYPLA2, GLYR1, CDC42EP1, TRPC4AP, PFDN6, BZW1, DTL, KTN1, PTRH2, RGS11, ZNF263, CTNND1, SLC9A8, OLFM2, NME7, PPP2CA, VCL, CBX5, CPNE1, PBK, CCDC22, HSP90AA1, DENND4C, VANGL1, IFNGR1, ZNF891, PDCD6IP, SMU1, RDX, CLN3, NF2, DBI, RAD23A, PSMD9, FAS, BCAT1, HSPA5, ARID1A, LRRC31, UFD1, DBNL, KIFC1, PSMA4, DCBLD2, STXBP1, SF3B3, SYNCRIP, FTSJ3, ITM2C, RPS2, ZNF207, DNAJB1, SNRNP200, SCARB1, SRP14, ARHGDIA, SLC1A4, TMEM192, DLG1, NCAM1, PRRT3, MDH1, HAT1, ZMIZ1, ABCG1, TUBB, GINS1, DHRS2, GOSR2, SORD, SLC20A1, AP2S1, EEF1A2, PPIL4, OGFR, GCN1, NUP85, SH3BP4, RNF122, PSMD11, TENM3, STXBP2, ILRUN, CFL2, PNMA1, LRP1B, RAB22A, HNRNPL, GSTO1, HCFC1, FBL, TRPM4, DNAJC9, RPL26, PADI3, ZNF451, SMAD3, SRP54, ECD, BABAM2, MPRIP, ABHD17A, MAD1L1, SIN3A, NACA, SERF2, CAP1, TKT, POGZ, UBL5, SNF8, STMN1, PSMC4, CIB1, GPRC5C, STAT3, SAAL1, IPO5, PHYH, RHOT2, MTOR, RAD18, PRXL2B, KCMF1, OTUB1, ATP2A2, FES, BUB3, PEX16, RPS12, SUB1, SYNGR1, DNAJC5, NUDT22, UBR7, LRRC41, RFC4, MAGED2, CSNK1G1, SNW1, CLNS1A, PIP5K1C, STX7, RPL38, ATXN10, ZPR1, UAP1, RNF213, CCAR2, TRIM27, KCTD3, SNX2, ESYT1, NAP1L1, ADAR, TBC1D17, NDUFA8, RNH1, UBE3A, STEAP1, ZFTRAF1, UVSSA, VCP, SDC4, MXRA8, GADD45A, EFNB1, FBXO22, KCTD10, NDC1, CKS2, MYRFL, EHMT1, SH3GL1, CHCHD3, SRSF6, SCD, EHBP1, PTPN11, ESD, ELFN1, PSMD8, HSBP1, HYDIN, ROBO1, UBE2D3, PA2G4, PHB2, UIMC1, ZDHHC20, UBE2C, UBE2K, IL21R, HSPA4, PSIP1, EHD4, RPS24, NUDT1, CLDN1, EIF3M, UNCX, CUL7, TRAPPC13, POU2AF2, TMEM230, SMC4, PRAME, GNG12, SRP68, LSM7, COPA, SLC38A12, CTDSP2, ATF6, SPART
